Paper: PMC10545679
Gene lists read by software from the paper's tables and supplementary files (Rummagene). Names were converted to human gene symbols, whatever the organism studied; row order is not kept.

Column: 41467_2023_41857_MOESM4_ESM.xlsx-Figure_3a-Skin
Caption: Source Data
Genes (232): ENKUR, IGFL1, OAS2, PSG5, NOX3, EDN2, KRT75, SPRR4, OPRM1, TYMP, KRT16, NTRK1, KLHDC7B, MMP10, RFX6, IFI27, DRGX, GALNT6, SERPINB4, UGT3A2, RD3, USP17L1, ZFP42, LTF, TREML2, COL6A6, TNC, LYPD1, TREML1, DNAH12, HSD11B1, LMNTD1, AREG, CXCR4, HERC6, RGSL1, NMUR2, LCE3A, LCE3D, NKX3-2, JUN, S100A8, IL20, CXCL8, ASAH2, MMP12, CCL18, LGALS9C, EPOP, KCNJ15, GPR15LG, HBEGF, TMPRSS11D, SPRR2G, IGFL4, DEFB4A, LCE5A, CHRNA9, SPRR2B, ST6GAL2, SPRR2D, MMP1, CCL7, UGT1A7, ULBP1, IL36A, DEFB118, IL13RA2, IL6, INA, DCC, PI3, ARL14, SPRR2E, MT1A, CLC, CDYL2, RAB3B, ACKR2, CXCL10, VWDE, KRT6B, TBPL2, LIPG, EPSTI1, CRYGA, RP1, HSD17B13, GPR183, PPP1R3C, OASL, KRT17, PCSK9, SERPINA3, FOSB, NR4A1, MORC1, KCNJ13, PRR9, CHI3L2, OAS1, HAS3, SAA2, SUN3, KLK6, OGN, KRT6C, SLAMF1, SPRR2F, ZBED2, NELL2, LGI1, CHRM4, GJB2, RTP4, CD80, TCN1, S100A9, NETO1, TMIGD3, SAA1, WIF1, SPRR2A, SPRR1B, KCNK10, ARC, IL36G, PLA2G2A, KRT77, LCE3E, SELL, SLC25A25, NR4A3, SERPINB13, SH2D5, RUFY4, SPINK1, IL26, ELAVL2, CD177, FOSL1, CXCL2, TAGLN3, TNIP3, CMPK2, DNAI1, S100A7A, OSM, PCDHA9, GZMB, CXCL11, TMPRSS4, COL4A4, NR4A2, TNFRSF6B, IL4I1, CA5A, MX1, KRT6A, KLHL32, TNNC1, IFI6, CDH10, TRIM10, AKR1B10, LDLR, HMGA2, ZSCAN4, LCE3C, APOBEC3A, PAK5, CXCR1, CCL1, RGS1, SPRR1A, HSD3B1, REN, CXCL3, SERPINB3, CXCL17, LCN2, SOCS3, IL13, VSX1, CFAP299, CTLA4, ISG15, S100A7, RSAD2, PRSS22, ASB11, LGALS9B, CCL17, GPRIN1, CXCL1, DUSP1, S100A12, FOXE1, DLK1, HTR3A, CACNA1H, AKR1B15, PRSS53, OAS3, MMP3, IL22, BTC, APOB, WFIKKN2, EGR4, CHAC1, HRH3, ATF3, ADAMDEC1, NHLH2, EGR2, ABCG4, CDH12, CCR7, EPGN, CD274, IFI44, ALAS2, HRNR, ANGPTL4, TRIM15, SP8, SOCS1, FPR1, PRSS27, PPBP, HEPHL1

Column: 41467_2023_41857_MOESM4_ESM.xlsx-Figure_3a-PBMC
Caption: Source Data
Genes (30): KCNJ3, DUSP4, CXCL14, CTSG, CEACAM8, NRIP3, AZU1, SEMA3G, SLC4A1, TACSTD2, DACT1, FOS, DEFA3, G0S2, SGCD, ELANE, NEIL3, FOSB, CEACAM6, DEFA4, ALAS2, FANK1, PRTN3, ABCA13, CXCL8, ABCA8, DUSP1, MPO, TNFRSF19, CCR10
